Paper: PMC11846270
Gene lists read by software from the paper's tables and supplementary files (Rummagene). Names were converted to human gene symbols, whatever the organism studied; row order is not kept.

Column: 12885_2025_13672_MOESM8_ESM.xls-Supplemental_table3-target_label
Genes (16): FGD4 MYLK FOS CX3CL1 PIK3CA APP ARPIN FAM114A1 SOD2 EPHA4 MYPN TAOK1 RNF168 CALM3 INTS7 GCH1

Column: 12885_2025_13672_MOESM9_ESM.xls-Supplemental_table4-target_label
Genes (35): RBPJ CCND1 RAB36 ERN1 ZNF766 ZNF845 RAB33B ZNF860 PLCE1 ZNF417 ABL2 DFFA TGFBR1 IRAK4 SRM MYO5A ZNF548 IFT54 ZNF641 ZNF737 ZNF250 MTMR3 MAPK1 SMS CLASP1 ZNF554 AURKA GNB2 ZNF674 ZNF891 MYH9 KLHL42 RAD51 ZNF490 PPP1R3B

Column: 12885_2025_13672_MOESM10_ESM.xls-Supplemental_table6-target_label
Genes (149): FZD8 BCL2 SOS2 SMAD6 HCFC2 MEIS1 NTRK2 MYOCD SNAI2 ETV3 PADI2 IRF2BP2 THRB ATF6B PPP1CC SERPINE1 MIER3 AGO2 PRKAR1A NFATC1 MDFI MAP2K1 ADCYAP1R1 VASP ITPR1 CD44 MTA3 ELP2 HLCS TGFBR2 FZD1 CDC42 SPDEF TLK2 IL11 ATP2B1 BRD4 TCF12 BMP1 HMX1 TGFBR1 CSDE1 ZBTB20 CCNT2 DPF2 FOXC1 TCF4 SHC1 POU2F2 CACNA1C EFNB2 ZBTB8B SAMD1 IKZF2 ITGB3 ADORA3 ZNF689 BCL7A BMAL2 SH3PXD2A TCF7L2 AURKB ZNF623 SOD2 ITGB4 CXCL3 IL1RAP JARID2 HLA-DRB5 GDF7 HDAC2 DPF3 EPHA4 HOXB7 MEIS2 MMP3 ERF HSP90AA1 PLAUR POU2F1 IL1B ZBTB43 BRD2 SIX1 WWC2 BPTF SOST NOTCH1 VAV3 WWC3 ATXN1 SIRT1 CDX2 STAT3 ZKSCAN4 ZFHX3 MMP9 SNAI1 ZNF705A BMPR1A HOXA10 BID ZNF22 ADCY5 ENO1 BACH2 ONECUT3 SMAD4 SERPINF2 PPP3R1 HAS2 CREB1 HMGA2 SHOX2 ZBTB22 SRCAP CREB5 SP1 ZNF362 RUNX2 USP47 PLAT BDNF ZNF48 PLAG1 HOXC8 CAMK2G IRF2 ALDH1A2 HLA-DRB1 MYLK4 ZSCAN22 CACNG8 PRDM2 EID2B ZNF398 CDH1 MED8 SPIB RAB10 MAFG SMOC1 RORB USP14 ZNF576 MYRF SOX4 EZR PLCG1

Column: 12885_2025_13672_MOESM11_ESM.xls-Supplemental_table5-target_label
Genes (31): KIF3B TIAL1 PDHA1 TGFBR1 CLPX NUP50 RAB21 POPDC1 CYP1B1 MTHFD2 USP47 SRGAP2 EXT1 PARVB E2F2 KRAS MYO1C CCND1 VDAC2 CXCR4 SHROOM3 NUP98 MAP3K13 HOOK3 DERL2 AP3M2 LUZP1 HIP1 RUNX2 COL9A2 SPARC

Column: 12885_2025_13672_MOESM12_ESM.xls-Supplemental_table7-target_label
Genes (22): DYRK2 UBN2 MICA PLA2G4D CCND1 AHR CHEK2 VCP WAC ATG10 DDIT4 PLCG2 TMEM59 GABARAPL1 IGF1R LDHA VEGFA MSH6 GAS1 CLIC4 PRDX3 HEBP2
